Paper: PMC5789329
Gene lists read by software from the paper's tables and supplementary files (Rummagene). Names were converted to human gene symbols, whatever the organism studied; row order is not kept.

Column: antioxidants-07-00019.nxml--Targets_of_Senescence
Caption: The list of identified proteins together with the mass spectrometer used are indicated in **Table 1**  List of proteins identified by tandem mass spectrometry (MS/MS) (either by quadrupole-time-of-flight (Q-TOF) or Orbitrap) from the coomassie blue-stained gel (presented in Figure 3)MS IdentVCLFTLSOD2UCHL1GARSIMMTPHB2HSPA5LDHBMDH1HSPA8HSPA9GSNACTBEIF2B2BLVRAHSPA1ADSPMDH2EEF2GIPC1TALDO1PRDX6GANABPDCD6IPCALD1ANXA1GNB2L1SDCBPACTG1PHBHIBCHMAT2BPSAT1PKM2ACTA1STRAPVIMTRAP1LMNAARF1CFL1SOD1HSPB1PSMD14CTSDRCN1ETFAEIF4A1SMSANXA2ARPC5ECH1SETG6PDNANSPOTEEARPC5LHSPB6CATFHERP29PGAM1HEXBNNMTTUBBALDOAGAPDHIDH1ALDH2PEPDTUBB4BPRDX2PDIA3ANXA5DESGSTP1P4HBRNH1PPA1TUBB6ANXA4
Genes (81): ACTA1, ACTB, ACTG1, ALDH2, ALDOA, ANXA1, ANXA2, ANXA4, ANXA5, ARF1, ARPC5, ARPC5L, BLVRA, CALD1, CAT, CFL1, CTSD, DES, DSP, ECH1, EEF2, EIF2B2, EIF4A1, ERP29, ETFA, FH, FTL, G6PD, GANAB, GAPDH, GIPC1, GSN, GSTP1, HEXB, HIBCH, HSPA1A, HSPA5, HSPA8, HSPA9, HSPB1, HSPB6, IDH1, IMMT, LDHB, LMNA, MAT2B, MDH1, MDH2, NANS, NNMT, P4HB, PDCD6IP, PDIA3, PEPD, PGAM1, PHB1, PHB2, PKM, POTEE, PPA1, PRDX2, PRDX6, PSAT1, PSMD14, RACK1, RCN1, RNH1, SDCBP, SET, SMS, SOD1, SOD2, STRAP, TALDO1, TRAP1, TUBB, TUBB4B, TUBB6, UCHL1, VCL, VIM
